Paper: PMC3113737
Gene lists read by software from the paper's tables and supplementary files (Rummagene). Names were converted to human gene symbols, whatever the organism studied; row order is not kept.

Column: 1471-2091-12-20.nxml--Ligand; 1471-2091-12-20.nxml--Tested
Caption: sites of one ligand were evaluated over the binding sites of the other. Table **4**  Cross-prediction prediction AUC (in%) of trained models, measured by using model trained for binding sites of one ligand to predict binding sites of the other ligandsTrainedAMPADPATPGMPGDPGTPCAMPPCG
Genes (5): MTG1, WDTC1, CAMP, ATP8A2, NT5C2
